Gene lists read by software from the paper's tables and supplementary files (Rummagene). Names were converted to human gene symbols, whatever the organism studied; row order is not kept.

Genes (325): ACAA2, ADAMTS15, ADAMTSL1, ADNP2, ADSS1, AEBP1, AFF4, AKT1, AKT3, ALPL, ANGPT1, ANKRD10, ANKRD36, AOX1, ARHGAP24, ARHGAP29, ARK2N, ARL4C, ASB2, ATP2A1, ATP5MJ, ATP9B, B4GALT6, BACH2, BAG5, BARD1, BAZ2B, BCL11A, BCL2, BEGAIN, BEX5, C18orf32, C18orf54, C1orf74, CAB39, CACNA1A, CARD6, CBFA2T2, CBFA2T3, CBLN2, CBX2, CCDC126, CCN5, CCP110, CD40, CD59, CD99, CDH2, CDKN1C, CLN5, CNDP2, CNR1, CNTN1, COQ4, CRIP2, CSRP1, CTSC, CTSS, CXCL12, CXCL13, CXCL14, CXXC1, CYRIA, DAAM1, DDO, DGAT2, DLX2, DNAJB14, DOCK9, DOK6, DSC2, DSEL, DSG2, DTNA, DYM, EFNB2, EGFR, EHF, EIF2D, EIF5, ELAVL2, ELF1, ELK3, ELOVL7, ELP2, EPG5, EPHB4, EVL, FABP6, FCGRT, FECH, FGFR3, FLRT2, FN1, FNTB, FOXS1, FYRD1, G3BP1, GAB2, GALM, GALNT1, GALNT15, GAREM1, GART, GBP3, GJB2, GMFB, GPC6, GPD2, GPM6A, GPR180, GPR183, GPR68, GPSM1, GPX1, GRB10, GRIN3B, GSE1, HAUS1, HDHD2, HES1, HEY2, HLA-DMA, HMGA2, HNRNPU, HRCT1, HSPG2, ICAM1, ID1, IER3IP1, IER5, IFI44, IFIT2, IFIT3, IGFBP5, IL11, INO80C, IQGAP2, ITGA7, ITGB4, JAG2, JAK1, JAM2, KANK4, KCTD12, KCTD21, KDSR, KIF26A, KIFAP3, KLC1, LAMA4, LHX8, LIF, LINGO2, LMAN1, LPAR5, LRATD1, LSR, LYN, MAGEA4, MALT1, MAPKAPK2, MARCHF2, MARK3, MBD2, MBNL2, MCOLN3, MDH1B, MEGF6, MEX3C, MFAP2, MFAP3L, MGST1, MMP16, MOXD1, MTA1, MTSS1, N4BP2L2, NAIP, NARS1, NCBP1, NEBL, NEDD4L, NKAIN4, NLRP11, NPL, NRDC, NRTN, NTNG1, NUDT14, OCLN, OLFML3, ONECUT2, ORAI2, P3H2, PARD6G, PAX3, PCBP2, PCDH7, PCDHB4, PEG10, PELO, PHLPP1, PIAS2, PID1, PIK3C3, PLD6, PLEKHA7, PLPPR4, PLSCR4, PLXDC1, PLXDC2, PMAIP1, PNISR, PNMA6A, PPFIBP1, PPP1R1B, PPP1R35, PPP2R5C, PRCC, PRDX2, PRR16, PSEN2, PTGR3, PTN, QKI, RABGEF1, RASSF5, RBM8A, RBP4, RBPMS2, RCAN1, RCOR1, RELCH, RGCC, RGS10, RGS17, RIPOR2, RNF13, RNF135, RNF138, ROBO2, RPRD1A, RSRP1, RTTN, RUBCNL, SCARA5, SCUBE3, SDHC, SERPINH1, SIVA1, SKA1, SLA, SLC25A29, SLC25A36, SLC26A11, SLC39A12, SLC39A6, SLC44A5, SLC66A2, SLC7A8, SLF1, SLIT2, SLITRK6, SMAD2, SMAD4, SMURF1, SNAI1, SNCA, SNRPN, SOCS6, SOS1, SOS2, SP6, SSUH2, ST6GAL2, ST8SIA4, STON2, STX6, SYNE2, SYNGR2, SYNGR3, TBX15, TCF4, TECPR2, TG, THEM4, THY1, TIMM21, TMEM161B, TMEM164, TMEM178A, TMEM63C, TNFRSF9, TOX3, TPGS2, TPM3, TRA2A, TRAPPC8, TRMT13, TSHZ1, TSPAN12, TTC14, TXNL1, USP37, VCAN, VDR, VPS4B, WARS1, WDR11, WIF1, XRCC3, XRCC5, YY1, ZBTB42, ZCCHC2, ZCCHC7, ZFYVE16, ZFYVE21, ZNF24, ZNF3, ZNF385B, ZNF532, ZNF655, ZNF708
Column: 12920_2015_106_MOESM1_ESM.xls-Table_S1_-_genes_d_e-Unnamed_2

Genes (164): ADAMTS15, ADAMTSL1, ADNP2, ADSS1, AKT3, ALPL, AOX1, ARHGAP29, ARK2N, ATP2A1, ATP5MJ, ATP9B, BACH2, BAG5, BARD1, BEGAIN, BEX5, C18orf32, C18orf54, C1orf74, CACNA1A, CBFA2T3, CBLN2, CCN5, CD40, CDH2, CDKN1C, CLN5, CNR1, CNTN1, CTSC, CXCL13, CXXC1, DDO, DGAT2, DLX2, DOCK9, DOK6, DSG2, DTNA, EFNB2, EIF5, ELAVL2, ELP2, EVL, FABP6, FECH, FGFR3, GAB2, GALM, GALNT1, GALNT15, GJB2, GPC6, GPD2, GPR183, GPR68, GPX1, GRB10, GSE1, HAUS1, HES1, HEY2, HLA-DMA, HMGA2, HSPG2, ID1, IER3IP1, IER5, IGFBP5, INO80C, ITGB4, JAG2, JAM2, KANK4, KCTD12, KCTD21, KIF26A, KIFAP3, LAMA4, LINGO2, LMAN1, LRATD1, MALT1, MARK3, MBD2, MCOLN3, MEGF6, MEX3C, MGST1, MOXD1, MTSS1, NARS1, NEBL, NEDD4L, NLRP11, NTNG1, OCLN, ORAI2, P3H2, PARD6G, PAX3, PEG10, PHACTR1, PIAS2, PID1, PIK3C3, PLEKHA7, PLPPR4, PLXDC2, PNMA6A, PRCC, PRDX2, PRR16, PSEN2, PTGR3, PTN, RCOR1, RELCH, RGCC, RGS10, RIPOR2, RNF135, RNF138, ROBO2, RPRD1A, SERPINH1, SIVA1, SKA1, SLA, SLC25A29, SLC26A11, SLC39A12, SLC39A6, SMAD2, SMAD4, SNAI1, SNCA, SOCS6, ST6GAL2, STX6, TBX15, TCF4, TECPR2, TG, THEM4, THY1, TIMM21, TMEM164, TNFRSF9, TOX3, TPGS2, TRAPPC8, TSPAN12, TXNL1, VCAN, VPS4B, WARS1, YY1, ZCCHC2, ZFYVE21, ZNF3, ZNF385B, ZNF708
Column: 12920_2015_106_MOESM9_ESM.xls-Table_S5_-_correlations-Unnamed_2

Genes (29): AKT3, ARHGAP29, ARK2N, BACH2, C1orf74, CBFA2T3, CD40, DOK6, DTNA, EFNB2, GALM, GRB10, ID1, KCTD12, KCTD21, KIF26A, LMAN1, MEX3C, NEBL, NTNG1, PEG10, RPRD1A, SMAD4, SOCS6, TMEM164, TNFRSF9, TXNL1, ZFYVE21, ZNF3
Column: 12920_2015_Article_106.nxml--Unnamed_1
Caption: miR:target, intersection of prediction and correlation approaches were used, identifying 62 couples miR:gene (Table **3**)  Couples miRNA:gene after intersection of correlation and prediction approaches. There are 62 couples, where miR-34a shows the highest number of putative negatively correlated genes. When multiple probes per gene are significant, the most correlated is shownGene symbolADAMTSL1ADNP2ARHGAP29C18orf25CDH2CNR1DTNAELAVL2HES1HEY2JAM2KIAA1468MEX3CNEDD4LNTNG1PLEKHA7RNF138SMAD2SMAD4STX6TECPR2VPS4BBARD1EFNB2IGFBP5KCTD12KIFAP3LPPR4MEGF6

Genes (29): ADAMTSL1, ADNP2, ARHGAP29, ARK2N, BARD1, CDH2, CNR1, DTNA, EFNB2, ELAVL2, HES1, HEY2, IGFBP5, JAM2, KCTD12, KIFAP3, MEGF6, MEX3C, NEDD4L, NTNG1, PLEKHA7, PLPPR4, RELCH, RNF138, SMAD2, SMAD4, STX6, TECPR2, VPS4B
Column: 12920_2015_Article_106.nxml--Unnamed_6

Genes (213): ACAA2, ADAMTS15, ADAMTSL1, ADNP2, ADSS1, AEBP1, AFF4, AKT1, AKT3, ANKRD10, ANKRD36, ARHGAP24, ARHGAP29, ARK2N, ASB2, ATP2A1, ATP5MJ, B4GALT6, BACH2, BAG5, BARD1, BAZ2B, BCL11A, BCL2, BEGAIN, C18orf32, C18orf54, C1orf74, CACNA1A, CARD6, CBFA2T3, CBX2, CD40, CD59, CD99, CDH2, CDKN1C, CNDP2, CNR1, COQ4, CRIP2, CSRP1, CXCL12, CXCL14, CYRIA, DAAM1, DGAT2, DNAJB14, DOCK9, DOK6, DSC2, DSEL, DSG2, DTNA, DYM, EFNB2, EHF, EIF5, ELAVL2, ELOVL7, EPG5, EPHB4, FCGRT, FECH, FGFR3, FLRT2, FN1, FYRD1, G3BP1, GALM, GALNT1, GALNT15, GAREM1, GBP3, GMFB, GPC6, GPM6A, GPR180, GPSM1, GPX1, GRB10, GRIN3B, GSE1, HDHD2, HES1, HEY2, HLA-DMA, HMGA2, ICAM1, ID1, IER3IP1, IER5, IFI44, IFIT2, IGFBP5, IL11, INO80C, ITGA7, ITGB4, JAG2, JAK1, JAM2, KCTD12, KCTD21, KDSR, KIF26A, KIFAP3, KLC1, LHX8, LIF, LINGO2, LMAN1, LPAR5, LYN, MAGEA4, MALT1, MAPKAPK2, MARK3, MBD2, MBNL2, MEGF6, MEX3C, MFAP2, MMP16, MOXD1, MTA1, MTSS1, NEBL, NEDD4L, NKAIN4, NRTN, NTNG1, NUDT14, ONECUT2, PARD6G, PCDH7, PEG10, PIAS2, PID1, PLD6, PLEKHA7, PLPPR4, PLSCR4, PLXDC1, PMAIP1, PNISR, PPP1R1B, PPP2R5C, PRR16, PSEN2, PTGR3, RABGEF1, RASSF5, RBM8A, RBP4, RBPMS2, RCAN1, RELCH, RGS10, RGS17, RIPOR2, RNF138, ROBO2, RPRD1A, RTTN, RUBCNL, SCARA5, SCUBE3, SDHC, SERPINH1, SLC25A36, SLC39A6, SLC66A2, SLC7A8, SLF1, SLITRK6, SMAD2, SMAD4, SMURF1, SNAI1, SNCA, SOCS6, SOS1, SSUH2, ST8SIA4, STX6, SYNGR2, SYNGR3, TBX15, TCF4, TECPR2, THEM4, THY1, TMEM164, TMEM178A, TMEM63C, TNFRSF9, TOX3, TPM3, TRMT13, TXNL1, USP37, VDR, VPS4B, WDR11, YY1, ZFYVE16, ZFYVE21, ZNF24, ZNF3, ZNF532, ZNF655, ZNF708
Column: 12920_2015_106_MOESM6_ESM.xls-Table_S4_-_predictions-Unnamed_1

Paper: PMC4486310
